Gene lists read by software from the paper's tables and supplementary files (Rummagene). Names were converted to human gene symbols, whatever the organism studied; row order is not kept.

Genes (6): CCL2 IL1B IL2 IL4 IL6 TNF
Column: MI2018-6020625.nxml--Unnamed_0

Paper: PMC6109554
